Paper: PMC4726101
Gene lists read by software from the paper's tables and supplementary files (Rummagene). Names were converted to human gene symbols, whatever the organism studied; row order is not kept.

Column: srep19340.nxml--Protein
Caption: DNMT3A, HDAC2 and KDM6A have highest frequency of mutation in cancer as shown in **Table 1**  Top 10 mutated epigenetic proteins in cancerDNMT3AHDAC2KDM6ATET2ARID1APRDM9HDAC3PRMT6HDAC6RBBP7
Genes (10): HDAC3, DNMT3A, TET2, RBBP7, HDAC2, ARID1A, HDAC6, PRDM9, PRMT6, KDM6A
